Paper: PMC5940833
Gene lists read by software from the paper's tables and supplementary files (Rummagene). Names were converted to human gene symbols, whatever the organism studied; row order is not kept.

Column: 41598_2018_25515_MOESM5_ESM.xlsx-Supplementary_Table_S4-Unnamed_1
Caption: digestion and LC/MS/MS on a more sensitive instrument, and detected 321 proteins (Supplementary Table **S4**)  Supplementary Table S4
Genes (244): CD36, SERPINF2, SERPINA1, HADHA, APOA1, PRB2, C1R, DIRAS2, TFRC, FERMT3, ACTN1, TUBB2A, AGT, ZG16B, IGFALS, GJA9, CFHR5, GPX3, SBSN, PROS1, CLU, C8B, FCGBP, KRTDAP, APOC3, F13A1, APOA5, ORM2, LTF, PRSS3, UBA52, SELENOP, YWHAB, TXN, STOM, BRWD1, TLN1, ACTB, NXN, HLA-A, PF4V1, C1QC, CNDP1, POF1B, LDHA, ANGPTL8, JCHAIN, ITGB1, C4B, GPLD1, BPIFB1, FABP5, MDH2, APOC4, TTN, RSU1, MASP2, SAA2, ITGA2B, KLKB1, BPIFA1, FGA, SHBG, AOC1, HLA-B, TYMP, CDH1, APOC1, TPTE, MTHFSD, CDC42, GOLGA7, AZGP1, NRXN3, HSPA1L, CPB2, MYCT1, HSPA5, PCSK9, HPR, ACOX3, ANGPTL6, SKIC3, LGALS3BP, MAP3K11, SPP2, FGB, CD9, ENO1, CST6, APCS, OTOP1, TUBA1A, SERPINA10, FMNL1, WARS1, ITIH4, HP, ASL, IRF2BPL, CPA4, SCGB1D2, SAA1, CAT, H4C1, PSD4, DGKH, XAB2, CRTAC1, APOD, SDCBP, PIP, APOE, AMBP, RAP1A, COLEC11, GGCT, F9, ADAM10, CDSN, ACTA2, PCYOX1, CD14, IGLL5, PKM, CETP, CD81, CD4, ARF1, HBA1, APOB, PGLYRP2, COLEC10, RAB35, MASP1, LPA, ORM1, GSN, ZNF836, DMBT1, PRSS1, PLG, GABRG3, SPTAN1, ITIH3, F5, ATP5F1B, ARRDC1, LBP, CFH, CRP, ITGA6, PRDX2, PRG4, CPN1, A2M, C3, APOC2, SERPIND1, DHX9, SAA4, BMP1, CD63, THEM6, ANXA2, APOM, PFN1, C5, NLRP4, C4A, RAP1B, FN1, RAB1A, CP, YWHAZ, PRB1, H3-4, CAMP, APOA4, PLTP, MUCL1, SLC2A14, PON3, FBLN1, HSPB1, F2, GML, PRDX1, C1RL, CHD3, VCP, F11R, ARPC3, SLC25A33, C8G, EPPK1, ICAM2, HBB, COL1A1, FGG, C1QA, TPM1, C1QB, IGFBP3, KNG1, TFPI, FLNA, PON1, MMRN1, HRG, ITIH1, APOA2, ITGB3, CAVIN1, PXDN, F11, SERPINA3, APMAP, APOL1, TTR, C1S, AHSG, COL1A2, ITIH2, H2AC4, LYZ, C8A, HAL, ASAP3, C4BPA, HIPK4, ALDOA, C9, PLEKHM1, ANK3, RAC1, ANGPTL3, TSKU, H2AC1, VTN, GAPDH, APOF, SAR1A, MYH9

Column: 41598_2018_25515_MOESM4_ESM.xlsx-Supplementary_Table_S3-Unnamed_1
Caption: HIV-positive and one HIV-negative subject identified peptides mapping to 80 unique proteins (Supplementary Table **S3**)  Supplementary Table S3
Genes (55): CD93, FGA, SYNE2, SHBG, IGLL5, TMEM119, LILRB1, APOC3, CDH1, EFNA4, CYP4A22, C4BPA, PCSK9, DPEP3, CRP, PTH2, MYEOV, LILRB2, LAMP1, LTBP3, FUCA2, LRP5, NOTCH4, PCDHAC2, TMUB1, DCHS1, CYP4A11, AKAP13, DDR1, FGG, TSNAXIP1, FREM2, SLC27A5, CNPY3, ADAM33, STRC, LRP8, LRCOL1, BRI3BP, PLXNA1, PTPRN2, CELSR2, CXCL16, ADIPOQ, BTN2A2, OTOF, ADAMTS8, CTSA, CP, FGB, HGFAC, PTPRCAP, TTR, SEMA4B, CSF1R

Column: 41598_2018_25515_MOESM6_ESM.xlsx-Supplemental_Table_5-Unnamed_1
Caption: known relationships to monocyte/macrophage activation, inflammation, innate immune responses, and interferon responses (Supplementary Table **S5**)  Supplementary Table S5
Genes (80): HLA-DMA, STAT1, HLA-DRA, S100A8, IDO2, HLA-A, TLR7, OAS3, IRF1, IRF5, STAT3, HLA-E, REL, TLR4, TLR5, HLA-G, STAT6, TLR1, IFIH1, IFITM2, HLA-DPB1, TLR2, RELA, CXCL2, GABPA, TLR8, NFKBIA, IFI27, CCL5, STAT2, CXCL8, ISG15, MYD88, IDO1, CD86, SIGLEC1, ISG20, IRF4, LILRB2, STAT4, HLA-DPA1, CD80, IRF8, HMGB1, LILRA1, HLA-C, NFKB1, S100A7, IRF2, IRF3, IFIT2, RELB, CCL3, HLA-B, ICAM1, CXCL9, IFI35, TDO2, STAT5B, LILRB1, CD163, IL6, CXCL10, TLR3, CCL2, MX1, HLA-DRB3, TNF, IFI16, S100A12, CCL4, CXCL11, IFIT1, IFITM1, IRF7, NFKB2, CSF1R, TLR6, S100B, BST2
